Paper: PMC12626421 (part 8 of 8)
Gene lists read by software from the paper's tables and supplementary files (Rummagene). Names were converted to human gene symbols, whatever the organism studied; row order is not kept.

Column: elife-107718-supp1.xlsx-Cl_8-symbol
Genes (1804): FKBP2 GNAQ CFAP157 PGBD3 PSENEN LCLAT1 FLOT2 ARHGDIA RABGAP1L TRAM1 DNALI1 STK10 CACNA2D3 PBRM1 TSPAN9 TNIK ARL8B AFDN ANK3 PPIG RPL29 UBR5 SPAST NEMF UCHL5 CD9 PHTF2 CNIH1 MTHFD1 UBE4A ATP6V1B2 PSMD3 KIF27 TMED10 SARNP VAPA CFAP54 COPB1 GPD1 KHNYN SPTAN1 RPN2 TUBA1C SAXO2 RNF185 EIF5A TUFM POLRMT PPFIBP1 OTUD5 GOT1 ODAD3 PIWIL1 ADRB2 PCK1 UBA1 CTPS1 LRRFIP2 DHX58 DUSP10 MYO7A DNAJB8 PTPRS UFC1 WNK1 COTL1 MRAS SLC38A11 PFDN2 ATP6V1C1 CWC15 KIF1A PPP2CA ABCE1 REV1 RIMS2 MT-CO1 EIF4A3 ANAPC4 UBB SLC15A2 SELENOF KIF1B SLC12A9 VPS13C RUNDC1 PRPS1 CDC37 EML6 HERC2 MAPK13 TAGLN3 RPL32 SYAP1 SKP1 HSP90AA1 PCDH1 SRCAP CPOX ZRANB2 NEURL1B ATAD1 MAP4K3 ROBO3 CLPTM1 DAGLB SPCS3 DPYSL2 DDX39B PDE4D DNM1 GFPT2 CLXN MIEN1 PDCD11 PRKG1 KIF3A RPL23 MAPK10 SND1 RNF217 HNRNPDL RBBP5 NCOA5 CFAP43 BEST2 SEC61G MYOF RPS25 BCL7A DNAAF4 GYG2 CFAP298 CCDC33 ATP6V0C EIF3M DUS2 SEC13 TPR ZGPAT CFAP44 ELAPOR2 BBS2 SBF2 MADD CNOT4 PPP4R3A RNF40 TPRG1 SF1 MAP3K1 ABCB7 LTA4H PRELID3B PRKAR1B TXNDC9 SPON1 FKBP4 MEAF6 RPS4Y1 RAC2 KCNH3 AGPAT4 SMARCB1 RYK YME1L1 RAD21 TPT1 TOP2A PRDX3 CEP89 LARS1 TOGARAM1 SRP68 RPS10 RAD23A SNRPB EIF4H DYNLT1 CORO1C RPS23 DGKQ MAPK11 TKT FARS2 GLIPR2 TRMT1L CFAP210 AK9 CELF2 PIGT GCN1 DST SCO1 CCDC93 BBOF1 FEZ1 UBE2G1 OTOF TEKT3 MAP3K3 SERP2 GAR1 CLASRP SRSF4 CLCA4 UBXN4 CHORDC1 PI16 CCNK RIIAD1 CARHSP1 KLC2 LIAS MIIP CASP7 ARMC6 ALDH3B1 SARAF TXN SCGN CHMP6 CAMK2D SHANK2 PSMD13 SF3A1 DRC10 KIF5B DNM3 KDM2B VWA3B SETMAR GANAB DPYSL3 MYH11 ZDHHC3 ERC1 CCDC146 NME2 STOML3 ADSL TARDBP ENY2 UQCRFS1 CLIC4 KRR1 CKAP5 PCDHGA10 AQP4 PPEF1 MBLAC1 HM13 TRIM9 NUDT18 AGO2 BRSK2 HSF1 CYCS SRP72 KMT2C EIF3H ITPK1 FAM32A DNAH3 PTP4A1 CASZ1 SRGAP1 RPS9 RPS12 RIPOR2 MTA3 NELL2 LMO1 LUC7L3 WDFY3 UQCRC1 ABCG2 GORASP2 ARHGAP21 HSBP1 AGPS RPL6 RPL22 PCDH18 MAP3K2 PPP2R2A SPTLC1 SLC25A51 PSMC5 EIF2S3 IPO5 OSBPL9 LTN1 DNAJA3 EMC10 SARM1 MNAT1 DNAH5 H4C1 NAA20 HELZ RPS7 HSPE1 STK38L PYGM NPR1 OTUD7B DNAI1 TRIP12 CYC1 VPS29 NUP210 RAC1 OSBPL2 CHAT PAPSS2 SYT11 RECQL CDK5R1 NPEPPS NME1 DNAAF3 DCC FKBP15 NDUFAF3 FANK1 CERS2 HELZ2 STXBP5 SOAT1 CCDC170 CDC5L CCNY HSPG2 AP1M1 ATG3 RIOK2 GLG1 ABCB4 VAMP1 PLK1 ECE2 MCM5 XPA YIF1B OMA1 FAM227B PLAC8L1 SYNGR2 IFT140 UBL5 CHMP4A YWHAE MACF1 MAP3K4 ACAD9 TM9SF4 WDR47 ZCCHC9 SYK DNAH10 OXCT1 FYN HTATIP2 SRRT SSRP1 CELF5 TRPA1 GPR107 ALDH7A1 MPPED1 SPAG1 ODAD4 DYSF TSFM SELENOW CROCC CYFIP2 NDUFV1 PSMA4 RPS3 RMND1 DAZAP1 PRPF38B TXLNA TENT4A CDV3 SLC35E1 NFX1 TCEA2 PSMC4 DRC1 AGAP1 GRIN1 ACAA2 SEPTIN5 IGFALS MSN CAPZB CAPN3 GCLM TRAPPC5 DAPK1 WDR49 DDX23 PRMT1 MYO6 ASNSD1 CDK18 RPLP0 DYM CELSR1 ALDH2 RPL3 HUWE1 NUP50 HEATR5B ADD1 CLIP1 ACADS SEC62 CCDC39 SAP18 HNRNPF SF3B6 GNAS RALA CFL1 STRIP1 TMEM222 POGK SOX2 NEK8 ACTN1 SMARCA1 DYNLT2B EIF3A RBBP6 DNA2 RAN RPL26 PSMC6 TRAF6 EEF1G EEF1B2 DDX5 HSPA9 MTRFR CTSD LZTFL1 FMNL2 CAV1 NR2C1 ENPP6 KDM3A CIMIP7 CDC50A MAP3K7 MORC2 OSBP2 SMC1A PCDH11X ACSS3 ASF1B CFAP53 TDRKH SMAD3 ZNF346 SLC30A2 CHMP5 ATP5F1A PARP2 TRA2B SNRPE TPM1 CEP162 LIN37 RMDN1 TLE3 RPS19 EMC1 KAT5 A2ML1 CTNNBL1 SORT1 KMT5B SCAP SUPT16H NARS1 RPL39 PKD2 RIGI ZCWPW1 BKGD TRHDE EGR1 KIF19 DNAJC11 SDAD1 DYRK1A ENPP4 SNAP25 CCDC88A METTL14 ACTR3 STXBP1 ARCN1 ACADVL EPS15L1 SMARCC2 BPTF TRPM7 STXBP2 CCDC63 CCDC40 XBP1 KDM1B SDHAF2 SDSL TMEM129 PRKAR2A MNS1 TOB2 EFCAB5 EXD2 COQ5 FKBP1B WDR83OS PHF10 RSPH6A NIPBL NCAM1 KCNIP1 TENT5D ZBED5 MSI2 USP2 ANKZF1 ALKBH3 AMD1 APBA1 WWOX NUDCD1 RPL36A SF3B2 RUVBL1 GTF2B SSR1 SIN3A CIMIP5 COPS3 EIF4E1B CPD TUBB4B CBX3 TAB1 SDHA RPL18 PKM GFM1 RSPH1 PTPRN2 BSG AKAP17A AP3B2 AP1S2 E2F4 RAD50 EIF3E SYT9 NDUFS1 SNRNP70 TM2D1 ARPP19 PKN2 PHF7 VWA5A TRIP11 MAGOHB RERE BRD7 DDX3X RASSF1 STK39 PHKB SCAPER VPS45 EIF3I COL24A1 RYR2 EMC2 SLC25A30 PACRG CSNK2B INO80 CFAP52 ITSN1 MCM6 EIF5 LZIC CAPZA2 TBC1D30 CUX1 EPB41 DDX1 SPCS1 YIPF3 DPY30 RUVBL2 PPP1CA ISCU SYN2 TEX2 RPL37A H2AC1 CNOT1 MAEA NOP56 THOP1 CAP1 YTHDC1 DDX21 CCNT2 RUSF1 MPP2 CCT4 CTTN GABARAP FSCN1 STOM TOMM40 CCDC28B AHCYL2 BRD3 TPI1 ACAT1 OPLAH UBR3 BACC1 ABCC1 CHD9 SPG7 RBX1 STT3A FABP7 CBX1 ADAM23 RBCK1 PNPLA7 DBI CFAP57 SIDT1 ELAVL4 UBA52 HSPA5 TSTD1 GSTM4 TMEM115 CCDC66 SLC30A6 SELENOT CEP78 LOXHD1 CCDC81 SLC6A5 SEPTIN4 AGO1 LRRC47 MYCBP EMC3 PRKCSH PTPN23 RPL30 IFT57 ELOVL3 HOXC6 BCHE NUB1 RPL8 RBM25 GRIA1 TH RPS13 CYB5R4 CLTA P2RX4 DPP3 CPEB3 NSA2 LRRC45 CAPN9 ARL16 ATP5MG POLG CD151 PDCD4 CADPS HCN1 CHD2 MEIS2 TPK1 U2SURP SCFD1 ACSL3 KIF17 PI4KA ATP6V1G2 MYO1E CHAC1 ATP9B TCHP NISCH COL1A1 LEMD3 SSR2 KHDRBS2 SART3 TRA2A RASGRF1 ZBED8 RAB28 VPS4A CAPRIN1 GRPEL1 CASD1 CALU SART1 HERPUD1 LRRCC1 TTLL7 PAK3 NDUFA9 RPS21 KATNIP SYP ODC1 TRAPPC11 SRGAP3 RPL11 POU4F3 VMP1 GLIPR1 MLX ETF1 RPS15 LMNA RNF123 NAV2 ADA XRN2 MSI1 MIF BANF1 PRDX2 RPS16 INSR TBC1D31 PHKG1 CAV3 FAT1 CFAP65 HPGDS VPS51 AP3D1 TRAF3 NEK1 SLC2A3 NDUFB5 SNRNP200 ZRSR2 RPS11 DNAH6 HMGB1 SMARCD1 ATP8A1 SNTB1 POLH GCC2 AQR SRSF6 ATAD3B NSF NCLN NDUFB8 PSMB7 H2AC20 BAK1 HNRNPD AP2M1 CLPX KHSRP FTCD RPL24 CPE TSPAN11 NLK NCSTN UNC13B DOT1L PHAX BIRC6 ATP10B CEP95 RTN1 SRPRA NAA15 HTR1A RPL13 SDHB SDHD SDHC CHERP ZNF878 RAB11FIP3 MOV10L1 GGT1 ASPSCR1 MFN2 EIF3D SLC4A10 DHX38 COX4I2 SGTB MARCHF5 RALGAPA1 DSCAM RSRC2 KCNQ1 TAOK1 TIGD6 TWF1 PPP3CA NOTCH2 TOMM20 ZRANB1 UNC5B CSNK2A1 P4HB WDR46 EIF1B ATP1A1 RPL21 SRPRB SUPT6H ZMPSTE24 TRPC6 HK2 UBE2Z ATP6V0B TAF1 PRPF8 CYLD NVL MLF1 DHX9 CREBBP PRKACA SNRPD2 MT-ND5 KMT5A RIBC2 FUT8 LETM1 USP6NL NAP1L1 BCAT1 COX5A NDUFA6 PGM2 UBE2B EIF3F DTNA ME1 DYNLT4 SPAG17 RBM15 KDELR2 STK3 TMEM184C VDAC1 PREP EWSR1 PELO CHMP2A SNX2 KDM5D RILPL1 RBM22 BTRC YBX3 LIMS1 DOHH IFT20 ANAPC10 DOCK9 NTMT1 PSMD1 ZDHHC2 ATP5MC2 PGRMC2 SNX27 STK36 HSD17B10 PELI2 HNRNPA2B1 RAB2A FLOT1 HYDIN KIF3B UNC50 CNTN2 CLINT1 ADH5 DPYSL5 PPM1A IFT74 GPCPD1 DMXL1 GNG7 IMPA1 IFT43 PRKDC EXOSC7 DYNC1H1 GNAL MT-CO2 PFDN6 TMED7 CETN1 UQCC1 RAB39B KPNA4 RBPMS CAPSL CFAP100 ACTB SF3B1 OGDHL PDE2A NEK7 EPRS1 CRYL1 IFT172 PTBP1 KIAA0513 FHL2 SOD2 RPS17 CFAP74 PPIB HNRNPUL1 CSNK1A1 METTL25 CXorf58 DPP6 LRBA RBM8A EDF1 IWS1 METTL3 SEC61B ANKRD44 ST13 PCSK2 DTHD1 CBL ETFB NCAPD2 MRPS25 FXR2 UFSP2 RAB1A LARP1 MACO1 GRIN3A MTSS1 SLC60A1 ACSS2 CDIP1 CTNNB1 MYL6B SMYD1 TEKT1 WASL RBM39 RPS3A CIMAP1A CFAP161 FTSJ3 LONP1 ABCC8 ZNF207 TEKT4 RPS8 INPP5A DAD1 CLSTN2 ATP6V1D VBP1 DNLZ CTR9 RAF1 SRSF1 TMBIM1 UBA6 DLG2 FBXW11 EPB41L3 SGSM1 UPF3B MYL1 IDH2 SUV39H1 SETD2 OXA1L HTT ERH UBE2M TRPT1 ABCC2 CFAP276 HEATR4 PIK3C3 ANKRD17 NOP10 CLK2 DRC11 RPL5 NCK2 TSPOAP1 ABHD18 PTPN4 TAOK2 RBM10 SCAMP1 BMS1 NOSTRIN USP14 LRWD1 QPRT YWHAZ NSUN7 CALR PRMT8 C2CD3 PRPF6 COQ2 XIRP2 TPP2 SEC11C MRPS16 SDR16C5 RPL17 CCT6A RPS28 PDS5B AMPD2 MYG1 DNAJC1 RNF31 GDI1 RANBP10 NACA EML1 DLD RPS14 THOC1 ARIH2 PSMD14 BCL2L1 PRKCA PARVB MAP4K5 GPATCH1 MYO15A RAB11A TBL2 TMEM258 MIMS1 UCHL3 HSD17B12 ACADL PAFAH1B3 PSMD12 DNAH7 LRP5 SLC40A1 SUZ12 TMEM50B SNRPC COL11A2 TRAF5 VDAC2 SECISBP2L TRIO CA13 AFG3L2 TECR DNAJC25 PPP2R1A HID1 CPPED1 DDX4 FARP2 GLRA3 ANKAR ESD RPL27 NDUFA13 WDR86 KCNAB2 CCT7 DNAJA1 SHANK3 LSM14A RPL28 DCDC2 DNAJC8 DYNC2H1 RPL31 RGS5 HSPA4L SYMPK TRAF2 CFAP70 WDR81 GPC4 SLC30A9 MARK2 COPS7B GPI PA2G4 ITGB1 TLN1 GRIK2 MIB1 THOC2 DOC2B HSP90B1 WDR70 GPC6 MYEF2 SUGCT TTC38 GPX4 DENND5B SEL1L EXOC2 MDN1 CEP43 SRPK3 MBD3 NSD1 PGLYRP2 SMG6 RSPH3 TMPRSS2 PDHB LEO1 PARP3 FAF2 MORN3 USP7 ARMC2 FAF1 PPP1R12B EIF4G1 ATIC IPO7 CDC42 LIFR DYNC1I1 LAMA1 RPL23A LIN7B DNAH9 PCCA CFAP58 SPEF2 CEP83 RBBP7 TRAF4 NT5C2 COPZ1 CSTF2 GNG12 CHRNA4 CCT2 RSPH14 EIF4G2 RPS6KB2 BBS1 VWA3A RBSN PITPNA TRPM3 ASH1L YTHDF2 RAB3C SEC31A FHIP1A HSPA8 DYNC2I1 PRPF38A LIN54 RPS20 CACNA1H SRSF10 PRP4K DDOST ACTR2 DAB2IP PRKCI CD63 KARS1 POLR2A CERT1 UNG PCSK1 KCNMA1 YPEL5 SEPTIN11 NOMO2 FGFR1OP2 ILKAP KDM1A PAN3 DNAJC7 PPIL4 POLR2B PGD DTYMK RARS1 SNRPF OGFR NAPEPLD DRC2 AK7 CSDE1 CDC42BPA ZBED1 KLKB1 MCC CACYBP TMPRSS9 ILK RPN1 AKTIP GTF2A2 RAB34 OGT IKZF1 CBFB DIP2C RRS1 ZFR NUCLEOLIN RPL36 GOT2 PHB1 CHMP3 MSH4 COA6 EPB41L2 RPL9 FAM135A NPHP1 MAPRE1 NUBP2 CHD6 TP63 MT-ND2 SPEN SPTBN1 RSPH9 SEPTIN7 FAU DDX17 STIP1 TIGD1 ELMO2 CDK12 SUCLG2 XRN1 ATP5F1D DNAL4 CACNA2D2 PRPF19 TRAP1 UBR2 SEL1L3 LENG8 DRC7 MGST3 ARPC5L APP CLUH C1orf50 NUCB1 CPSF3 CCDC77 MICOS10 COL4A1 GNB4 RPL7A BAZ1B FABP3 PPP3R1 C1QTNF3 CEP135 CLK4 PURA CC2D1A SLC12A5 PTK7 NTN1 ZNFX1 RNF150 STUM ARHGAP8 SMARCA4 NALCN ONECUT1 COASY TIA1 SF3A2 CCAR1 HSPD1 ARF1 NEDD8 JADE1 DCP1A FNDC3A INTS6L EFHC1 TEX9 EGFLAM PCNA QDPR FZD4 ADAM10 SMC3 SET LYPLA1 CERK CNNM2 BRF1 BTAF1 CNOT6 SLC25A12 ERAP2 RHOA METAP2 UTP14A AK1 CISD2 B4GALT3 PCDH9 AP2A2 NCOR1 BRAP GLUD1 NUDCD3 MANF POLA1 LRP4 MTSS2 ATP5PO EIF3B RNASEH1 DBNL GNA13 GRIK3 PCDHB10 UBE2G2 ASL GRK6 CASK MROH1 SNW1 IDE TENM2 MYCBP2 SLU7 LASP1 NRXN1 LRRC59 LARP1B FBN2 GPATCH4 KCNH7 CNBP NAA40 ORAI2 ACTG1 KIFBP FKBP8 POLR2K EIF3C UBE2N CEP131 NKX2-4 KEAP1 LIN9 GRAMD1A RECQL5 SF3B5 TUSC3 TPM3 IPMK MRPL12 USP5 NRBP2 SSR3 SYT1 SMO MTREX ZNF333 SLC4A11 MRPS35 PRSS12 TXNRD1 GTF3C5 RPL7 REEP6 OLA1 CCDC13 HIP1 PCDH11Y AFG1L CC2D2A KIF15 CREB3L1 SMC4 PIGP LBR LRRC71 SUGT1 RIC1 TSGA10 PPFIA2 PLCE1 HDAC8 NCBP1 STPG4 RBM48 NDUFS4 PUS3 GMIP CEP120 MCU RPL38 UBE2D2 RPSA RPL13A RAB7A CBR1 FLII TENT5C HMG20A MFAP1 GTPBP4 NDUFB9 AK2 DDX46 BARHL2 RRM1 RSBN1L ALDH6A1 EDC4 STIM1 ZNF226 ADARB2 ANK2 RAD54L2 LRRC4 KIF26A PICK1 SF3B3 PSMB1 ARF5 DYNLL1 PKD1L2 GMFB TRPM2 LNX2 BTF3 CFAP107 AGBL2 CCNL1 PDIA5 KCNN3 COG5 HEXB SPTLC2 DNAJB1 HMCN1 DRC4 PCCB GCC1 CCT5 RBM18 DYNLRB2 WAPL MAN2C1 CNP TRMU EIF1AX INPP5F EMC4 DLL1 CSK ZMYM2 TEP1 ACTR10 IMPDH1 TOP1 NFAT5 DOCK1 YIPF1 SMARCA5 MFN1 ARHGAP15 PBX3 PCK2 ABCA1 SEPHS1 DHX8 CRKL L2HGDH DCTN1 PAK1 MAT2A TMEM8B API5 CFAP91 AHCY PSMB4 SKI U2AF2 JPH3 GNAO1 CAMSAP2 AMT ATP10A PABPC4 DLAT ZC3H12C RCN1 ERBB4 FGFR4 EIF5AL1 DGKI HYPK COPA MSH6 SPCS2 MAN2A1 CEP290 DVL2 GK AK5 RPS15A MDH2 ABCF3 AGO3 COPS6 MYL9 PSMD4 BAP1 SCLT1 NICN1 INTS13 CS ERLIN2 TBC1D13 SYNE1 CDK11B NIPSNAP1 TMEM14C GAPDH DESI2 IKBKE TOMM70 PTRH2 NEO1 MVP UBE2L3 FRYL AGAP3 XRCC5 PHACTR4 DDX6 DYNLT5 FERMT2 MYL12B HADHA GHITM GPD2 DNAJA4 MRPS9 TIMCC APAF1 ATP2B3 HPCAL1 PFDN4 ZNRD2 NDUFA12 IVNS1ABP COL11A1 ACE UBE2V1 SCNN1A EIF4G3 HDAC2 UBAC1 CACTIN MRC2 DNAH1 SEC24C MPDZ CLTC RCN2 CACNB1 CCDC191 NME8 WHRN APMAP ATP6V1E1 ITGA8 NECAP1 EXOC1 PAFAH1B1 TMED4 COPS2 BUD31 DZANK1 DIP2A NUP205 TEKT2 UNC80 CDKL1 IQUB TCP1 NUDC PGK1 SLC9B2 PLCB4 SF3A3 KDM6A COG1 VPS35 CPNE5 PLEKHM3 SNX25 ENO1 RAB8A RSPH4A DAXX NCAPH TXNRD2 ZMYND11 EEF1A1 POR YBX2 NF1 HDLBP RPL35A LRRC4B SLC39A7 MARK3 NDRG1 ARFGEF2 SLC46A3 RPL27A CLSTN1 MAPKBP1 SAR1A DMD ELOC CCDC57 SLMAP ATP5F1B EIF5B EPS8L1 ACOT13 RCC1 NDUFA8 RTF1 AARS1 SYT14 GLUL SALL4 LUC7L MT-ND4 UBE2I BTBD10 CPNE9 SNX32 HECTD1 RPLP2 RASSF8 KRTCAP2 PRDX5 HMGB2 NNT CYB5A CALM2 PKD2L1 OXR1 CNTRL MRPS5 TPGS1 CATIP TBCA VPS11 CNOT7 EXO1 APEH GLIPR1L1 DNAJC3 NKAP NUDT9 EPC1 MAP3K5 NFIX COPB2 NDUFS5 PGM1 CANX VCP PSD3 H3-3A EPN2 ITGA5 RPL19 ARFGAP2 SUCLA2 FTH1 STAM2 ZC2HC1A VPS28 SNRPD3 PRXL2B KIF12 TSPAN17 STRN STIL FAM120B EIF3K RPGRIP1L UBR4 MRC1 RPLP1 GART LCMT2 RAP1B MAP3K11 AP2S1 GTPBP1 GATM MDH1 MORF4L1 SMDT1 COL5A2 NAMPT TPD52L2 EFCAB6 STK4 PIM1 TTN RPL18A PDIA3 CCNQ ZFAND5 GLRA2 SDCBP CA10 LHFPL6 RBM4 HNRNPL DNAJC2 SUPT5H RPL12 TUBA1A CCNG2 PNKP SUGP1 CHD4 ATP6V1A ACSL4 CFAP45 EXOC3 ALG1 SCYL2 EFTUD2 SPR RACK1 RPS2 UQCRQ PNN RPS5 SFSWAP LSM1

Column: elife-107718-supp1.xlsx-Cl_9-symbol
Genes (2170): CNOT7 RBM22 EFCAB5 TTC5 RPS11 SART3 SLC26A11 PLAC8 TTC17 AGO2 HS6ST1 CHAC1 IDE ATR RIBC2 CD151 PSMC3 DNAJA1 HERC3 EFHC1 UBE3B DHX58 DUSP10 CAV3 CFAP210 RPL39 AMMECR1L FARSA CCT4 DTYMK BTAF1 CDC42BPA LIN54 UBE2L3 EIF3D RBM10 MYO7A ABCG2 NDUFS5 POLR2K EDF1 GANAB TMBIM1 CAPN9 FOXF1 LMF2 YWHAE SIRT6 EMC7 EIF3B SLC25A51 SIN3A ATAD3B RIMS2 DYNC1H1 MGST3 TEKT2 EXOC3 COG2 POGK DNAH7 TMEM184C DUSP6 USP3 ATP6V1G2 TMED10 CBX3 CNTRL SELENOF RCN2 TIPE1 FGFR4 HM13 SMARCA5 IFT74 CDKL1 HPRT1 LMNA DNAL4 IVNS1ABP DBI LIFR SLC40A1 CPT1B DNLZ PSENEN EIF4E1B CDK18 CIMAP1A ENPP4 PSMD12 NDUFB8 SRPRB SF3B3 ME3 CSK TENT4A GLUD1 ACTR10 ACSS3 HNRNPDL NDUFV2 SDR39U1 TRPM2 EML1 MIB1 CCDC88A HEATR6 TCF4 PDPK1 VWA3A ARVCF PKN2 GK SCAPER SEC61G VPS37C PGK1 MYL1 DNM1 MMAB TUBB4B MROH1 DNAJC2 PCDHB10 STXBP5 MCAT FAM227B AFG1L SLC39A7 SAXO2 SNTB1 SLC35F5 MAP2K4 ABCC2 SNRNP200 REV3L SRSF10 GOT2 USP48 RPN1 NFAT5 CETN1 GRIK3 CACNA1H SMARCC2 RPL30 ARL8B WASF2 LEMD3 WDR82 CMPK1 GPX4 NRBP2 RNF40 DBNL CFAP91 NDUFS7 SPAST NAA15 CDC42 NUDT9 IWS1 LIN9 PI4KB KIF15 ATP5F1B TRAF7 SRSF1 SOD2 KIF26A PDZRN4 RPLP0 KDELR2 PSMD14 HSPH1 HMBS ETF1 EYA1 RCN1 BLTP3B GRM5 MBOAT2 IAH1 WDR44 FARS2 NSA2 TSPAN9 GDI1 GGT1 HSP90AA1 GLIPR2 PSMA4 SYNGR2 SMARCA4 PRMT1 PIGU ESF1 PTCH1 NPEPPS PRELID3B MAGOHB ATP6V0B RASGRF1 DPYSL2 SLC35E1 ENO1 FHL3 KCNN3 CYTH1 PABPC4 RBM25 CFAP54 PRKACA CEP131 HSPG2 CHERP SHANK3 MRPL15 CFAP43 DUSP15 LRWD1 RPS6KB1 JMJD4 CREB3L1 VPS4A FLII TMEM65 OTUD5 PSMC5 RPL9 ORMDL3 EIF4H NAA50 PPME1 ARHGAP21 GNAQ CHP1 TEX2 ABCE1 ATM TENT5C THOC1 LAMC1 RAC2 RPS2 DCTN1 PPP1R16B ATP8A1 TRIM56 SLC12A9 SLC60A1 RPS3 TRPA1 PSMB1 RMND1 DOHH CCAR1 HNRNPF KCMF1 PCDH1 PRKCE APBA1 SLC20A1 GOT1 CFAP107 NIPBL ODAD2 EIF3K ENY2 ALDH6A1 INPP5F INSR ASF1B SNRPB TOP1 STK38L RSPH1 CAPRIN1 DDX20 PLCB4 FKBP8 TNS1 ATP5MG GLT1D1 GTF2A2 DPYSL3 CWC15 RPGRIP1L BAP1 APMAP UBE2I ACSS2 U2AF2 HTT UNC13B EIF3E CPNE5 PFDN6 NEK7 KCND1 SCYL1 PDE2A SLC9B2 TRAPPC11 RPS7 RUVBL2 RAD50 EIF5B BBOF1 TMEM50B SLC4A11 HPGDS HIP1 NUCB1 APAF1 CHMP6 TOB2 ZMYM2 PELI2 RSPH3 GOLGA1 LARP1B CDC37 TAOK1 PLCG1 PSMC4 UTP14A DAGLB TIA1 PAFAH1B1 MTA3 CAMK2D CCDC33 SEPTIN11 DNAJC11 GTF3C5 TRAPPC10 GRIN1 CLPTM1 VPS35 TNIK SKP1 DNAJB7 ABL1 NDUFS1 FGD4 SNRNP70 CAV1 BBS2 PPIG SDCBP PCCA RPS13 CHTF18 MLX ACADVL FREM1 NDUFA12 CNN2 PRDX2 RAN AHCY DENND6B LZTFL1 SLC47A1 SNRPD2 TAGLN3 RPL29 RPL3 NPTN MIMS1 CYLD STAM2 GPC5 TRHDE CFAP157 CFAP298 DNAH10 SARM1 HSPD1 COL1A2 PDE4D TRAP1 SDHA SYVN1 FAM8A1 IGFALS ACTG1 PRPF19 PLSCR1 TEKT4 RECQL COPS7B DYSF SF3A2 STK24 DIS3L SOAT1 RPSA TTLL8 GTPBP1 MAP3K5 GLDC RACK1 BRSK2 BPTF CCDC57 DDX39B RAB4A RECQL5 UNG ATP6V1B2 PPFIA1 CYB5D1 TMEM258 DDRGK1 GAPVD1 EDC4 FBXL20 AK5 ATRAID PTPN23 SUGT1 UBA52 UCHL3 PLXNB2 TBCEL UNC5A PTP4A3 OXA1L GPD1 NEURL1B LPCAT1 INHBE RASSF5 OGA SRRT BAZ1B EXOSC7 NUDT18 KRTCAP2 CEP135 CNKSR3 RPS9 SAP18 GCLC KCTD16 NME8 CORO1C DIXDC1 SRPRA CELSR1 ZNF236 MFN2 PTBP1 RPS8 SYDE2 SCFD1 POU6F2 NUP50 SYT11 STX5 ACSL4 PRPF6 RBM34 CELF5 SNRPC SNW1 NDUFA6 P2RX4 WLS MAP4K5 HMGB2 PRMT8 PYGM UBE4A PITPNA CALR TARDBP LENG8 LRRK2 HNRNPUL1 STK11 PHTF2 SUFU KMT5A LTN1 NELL2 PDE7A SCAMP1 DDX3X SLC47A2 CALM2 HMG20A TRIM9 OSBPL9 HSF1 NCAPH STRN NOMO2 HELZ CHD2 PURA SMYD1 LRRCC1 ACAA2 CSNK1A1 ASIC5 GYG2 HACD2 ZDHHC3 DNAAF4 KCNH3 PLOD1 EIF5AL1 AGL FBXL7 MNAT1 DGKQ NF1 ARFGEF2 AXIN1 RPL18 SUZ12 RAB3C SSR1 PNKP QKI DNAJC25 CHD9 CRKL SEC13 SETD2 TXNDC9 SEL1L3 MCC CAPSL RAB2A GTF2B TRMT1L GART VMP1 GTPBP4 COMMD7 CHMP2A UBR2 PGM1 DMXL1 AARS1 AGO1 SF3B6 SYAP1 SMC3 TSTD1 RSPH9 APP LIMD1 SDHB RYK BKGD CCDC81 SNX12 SRP72 CBL CCNK TRPT1 UBXN4 UMPS ACTN2 H4C1 SIRT5 KPNA4 TENM2 FAM32A CSNK1G1 MRPS25 GLRA3 MORN3 RPL23A CERT1 RPN2 FGFRL1 SEC11C SCGN ATP5PO TENT5D CAPZA2 UBE2B UPF3B MRPL18 RYR2 OPLAH AK1 DYNC2H1 RPS23 SRCAP ATP2B3 STIP1 ZBED8 PIWIL1 CFAP100 YME1L1 RRS1 EIF4G2 ATP2A1 ITGB1 POLG SNX2 HSPA9 ZNF226 DOCK7 DNAH17 CLK4 COQ5 DOT1L FGFR3 FAM151B SLC4A10 TFIP11 PDLIM3 PSME4 GPATCH4 RBSN TLN1 RPL13A STXBP1 SLC25A12 FRYL SLC38A9 PDK2 SELENOW TOMM20 CHRNA3 SVOPL LRRC59 BEST3 TNKS PLOD3 RPL36 MAPK13 PI4KA GPATCH1 GRPEL1 CNEP1R1 PKM PPP1CA ATP6V1E1 RPS3A API5 P4HB ARPC3 MYCBP2 LDB1 PICK1 HADHA SENP7 HDLBP ERAL1 PLCXD3 TRAF4 NTAN1 KIAA0825 INTS6L C2CD3 ERBB4 TTI1 DNAJA4 IPMK GABARAP L2HGDH ONECUT1 GTF3C3 MRPL12 NIM1K PARP2 MYL9 SLIT3 RNF123 DNAH9 KEAP1 SLC38A11 AP1M1 SPTLC1 LUC7L DLG2 MAPRE1 RNF217 NDRG1 CASP7 MYCBP LDAH HDAC2 MAPK7 SDHD HCN1 FOXL1 PAN3 GRK2 UNC80 TCP1 OTUD7B MCM2 ABI2 PFAS DAZAP1 CACNA2D2 PARP3 PAPSS2 LAMB1 NUP205 TOMM70 TRAF5 UBL3 EXT1 EIF3A TAOK2 BTF3 ZC3H15 OLA1 NDUFAF7 NFIX CLPX USP46 SYP CEP162 ABCD4 SYK NUP210 PPAT LPIN3 COL4A1 SMPD4 MAP3K1 DLAT TMEM147 GPC6 TSPAN6 RBM18 JAG1 RGS5 INPP5A LRIG2 DAPK1 EIF4G3 CD81 NDUFA9 NGEF FAM120B ZC3H12C TMED4 TPK1 MINDY1 CBFB ODC1 ACTB ILKAP MFAP1 GRIN3A GRHPR XIRP2 NRXN1 SYNGR1 MTSS2 PSMD13 RPL12 TOMM40 HSPE1 SEPTIN4 GNA13 TRAF6 ABHD18 SLC9A6 ASL TXNRD1 EPB41L3 GPD2 CROCC RPS21 CLIP1 PIGP TLE4 UFC1 CELF2 RPL28 MORF4L1 ZRANB1 DSCAM ARIH2 CHORDC1 NCAPD2 HEATR5B OTOF NPHP1 EIF2S3 TMEM39A SMIM14 MARCHF5 MPPED1 ANKRD16 CEP43 EMC1 CCNQ MAT2A PA2G4 PACS1 ITPR1 PRKAG1 KRR1 DNAH5 SF3A1 KHDRBS2 SGTB NOSTRIN GPATCH11 RPAP1 HSPA8 KIF3B EIF4G1 PPEF1 RPL38 TKT UBE2Z MARK3 MNS1 TMEM222 LTA4H TOP2A MBOAT7 EMC10 CEP83 RHOA LYPLA1 SLC13A5 DMRT2 ACTN1 LRRFIP2 UQCRFS1 COX4I2 REV1 ULK2 FCHSD2 CCDC28B PPM1A SRGAP3 NDUFAF3 SOCS7 CPA4 PKD2L1 GRIA1 TTC7B SDSL UPF2 AKAP17A DPYSL5 SNX4 DRC2 MCM6 TEX9 DHX9 CLINT1 DHX35 PTRH2 MDN1 SRSF6 PFDN4 STK36 GET3 RMDN1 MICOS10 MIF MACF1 PRKAA2 DYNLT4 CTNNB1 RPL31 METTL14 TIMM8B VWA3B CYB561 FKBP15 INTS1 FITM2 LRRIQ3 SIDT1 PRC1 DICER1 LRRC47 USP5 ENTPD1 SPEN WDFY3 TH EIF2S2 SLC6A3 PIK3C3 DST KIF19 UNC5D NDUFA2 RBCK1 INPP1 CMC1 NAPEPLD SPCS2 GNG7 DYM ALG1 ALDH3B1 KHNYN WASL TLL2 TBCD DNAH6 GRAP AK9 DGCR8 CTPS1 EMC2 SCAP LPCAT2 PLEKHM3 NAP1L1 MRPS5 RABGAP1L STK10 FZD5 CCDC39 AHCYL2 CHIC2 KCNA2 DAB2IP TAF1 DAD1 UROS TPM1 DHX15 RAD23A RPS16 SSR2 H3-3A RPS15 MRC1 ADA CADPS TSGA10 PPP4R3A COG5 TMEM107 ARF1 RPS25 WNT4 NUDC CHCHD7 COX5A JPH3 CDK5RAP3 CLK2 STOML3 TCHP TMEM8B DIP2C SSRP1 SF3B5 ADAR TIGD6 SEL1L GCN1 MRPS18C SYMPK SCLT1 TPM3 PRKG1 NCOA5 SET CIMAP2 PCDH11Y CCT7 EIF3F COL1A1 ATP9B CRYL1 TTC14 MOK SIK2 SKI LARS1 EXOSC8 EMC4 SMAD4 VAV2 PCK2 YTHDC1 MRPS35 FLNA CALU BOLA3 RPS4Y1 DMAC2 MRPS16 FRMD5 TUBA1A NDUFA13 POLR2B DNAI1 SEC31A MFN1 GAR1 CKAP5 PRPF8 UBE2G1 MLH1 CFAP70 CHMP5 ANKRD39 COPS5 CDC50A DHTKD1 PDIA5 PI16 DDAH1 ARF5 STXBP2 CSNK2A1 RASSF1 UBE2M AMT TM2D1 ORAI2 DCDC2 DOCK3 RAB11A FAM13A ATP5MC2 TSPOAP1 FMNL2 DDOST FBN2 SLC25A10 DYRK1A CLHC1 MYH11 ANK2 METTL25 COPA GLG1 SLC8B1 GHITM DISP1 MMS19 PIM1 EIF1AX MPDZ CYFIP2 EIF1B MARK2 ABHD11 GPATCH3 MRPS9 CLIC4 DMD RPL17 VPS50 DNAJC1 BRAP DRC10 UNC45A ATP6V1C1 LARP1 COTL1 KCNMA1 ZNF346 CAP1 GPCPD1 GMIP CREBBP HSBP1 MPP2 PTPRS FAF2 DYNLRB2 RPL6 DNAAF3 TRA2A PPIB NOP10 CFAP57 MAN2C1 EPC1 CHD6 CASK SLC6A5 UTP20 NDUFA10 RAC1 SRPK3 CDV3 ANAPC2 FCGBP ITGA8 NUDCD1 SPTAN1 UBA1 ATAD1 EBF3 TBCA ABLIM1 GAPDH ASH1L CIMIP5 PRXL2B TTN ZMPSTE24 DYNLT1 RPL27A LGSN CCT2 CNOT6 WDR81 EXO1 GHSR CNOT11 ATP11A EPN2 LEF1 CWF19L2 IMPDH1 WDR70 PPP1R3B GPR107 TUSC3 CTNNA1 ACADL RTF1 MMUT TPT1 SVIL TRIP12 RAPH1 PBRM1 ATIC STUM CACNB1 COL11A1 TLCD5 RIIAD1 AASDHPPT LRGUK H2AC20 ODAD3 MT-ND4 RGS7 RPL22 ARF6 ADH5 ADD1 HERPUD1 FAAH SLC12A5 CHRNA9 SPG7 WDR45B SYT1 SRSF4 PELO CFAP45 TRIO NDUFA8 PLAC8L1 WNK1 TXNRD2 RASSF8 SPEF2 ATP13A1 RPL7 KCND2 CFAP251 FKBP2 GFM1 ENPP6 MYL12B USP7 ACAD9 PRPF38B LACTB2 UBR3 ARL6IP1 LAMA1 AP2A2 DYNC1I1 SAAL1 MYOF ZNF333 IDH2 WAPL COPS3 ERC1 PRKAR1B HS2ST1 CA13 CFDP1 RNF31 BAK1 RPL18A AP2M1 ARID2 FHL2 EIPR1 HSP90B1 TPI1 YIPF4 CAPN3 ATP6V0C GPC4 AGAP1 AP3D1 PIEZO2 U2AF1 PRP4K PCSK1 DDX6 BMS1 RMND5A DNA2 NEO1 GRAMD1B RAB1A MSI1 GNG12 COL11A2 SARDH SLC46A3 LOXHD1 DOCK1 CSDE1 AFG3L2 CAMSAP2 MYO1E CTR9 MAPK10 ROCK2 SERP2 ARHGDIA INPP5B CAMSAP1 MSI2 SAR1A CRHR1 DDX1 ARHGAP15 AP3S1 ABCC3 EIF5 CERS2 RAB28 THOC2 KLC2 KCNH8 FTCD MANF NPR2 TMED7 SMARCB1 KIRREL3 EEF1G MSH4 SLC25A30 DYNLT2B RNF14 SMARCAD1 EMC3 WDR47 SF3A3 NISCH EGFLAM RPL24 COPZ1 SLU7 HUWE1 PPP3CA EXOC2 FNDC3A SPAG1 HSD17B10 UNC50 SCNN1A RBM8A MYO6 ZFR ATP10B MCEE PRPF38A MDH2 SYN2 MAEA WDR46 PARVB TEKT3 CCDC124 CFAP53 DHX8 MRAS MAPK11 VCL TTC38 NETO2 LETM1 NCKIPSD NR5A2 PHB1 CFAP58 PPP3R1 GALNTL6 ZMYND11 SEC24A NCLN R3HCC1L PBX3 SOX2 FYN CLSTN1 SNRPF CCNY UBAC1 UBR4 LNX2 MAPKBP1 CHD4 JMJD6 PRKAR2A PPFIA2 RBBP7 GLIPR1L1 UQCRC1 XPO4 LSM14A RUNDC3B CNOT1 ANOS1 CCT6A PPFIBP1 GNAO1 SF3B2 MAX MCCC2 SF1 ELOVL3 MT-CO1 RSPH6A RBBP6 SLC39A1 KIF1B ACAT1 ZNF384 C1orf50 PRCP FGFR1OP2 RSU1 DNALI1 SLC15A2 PHF10 TMEM143 DNAH3 DNAJC27 VPS45 PRUNE1 KDM1B E2F4 GPI SELENOM PTP4A1 CHAT EFR3B VPS11 NOTCH2 CS SUOX DNAJC3 CACNA2D3 STIM1 NCKAP1 ERH SDAD1 HFM1 MYG1 SMC4 GRAMD1A NOG TM9SF4 TNPO1 BRF1 KAT5 GYG1 KLKB1 ERLIN2 CC2D2A PCSK5 PDHB ACE CALM1 PCDH11X UCHL5 SFRP2 UNC5B SEC24C MT-ND2 MTOR RUSF1 XRN2 WDR49 SELENOT HYDIN ZRANB2 FAT1 HDHD5 SUGP1 NDUFS4 QPCT NKX6-1 ST13 NME2 NBEAL1 BCL7A EIF5A SLC35B2 CASP6 RNF150 PDE8A BRD4 SDHC SLC9A8 ROGDI KCNA1 COQ6 OGDHL RTN1 CASD1 MRPL17 SMC1A EPRS1 AGPAT5 DDX23 PSD3 COL24A1 PLEKHH2 RPS5 TXLNA GCLM TPR LIN37 NAA40 SRGAP1 CCNT2 MMACHC EIF3C PSMC6 PRKCI UBE2D3 EXOC1 KCNAB2 MDH1 GNAL PIGT ELOVL4 ACTR2 CNTN2 NFX1 ZC2HC1A SPAG17 PGBD3 GTF2E1 RCBTB2 PPP1R12B CANX CFAP44 LMAN1 RPL27 LSM1 ARL16 OSBPL2 RPS28 TEKT1 YIPF3 NTMT1 RPS15A MACO1 RARS1 FKBP4 EPB41L2 HINT2 RAF1 RIC1 NEDD4L EFCAB6 SGSM1 COL5A2 ACTR3 ANKRD50 CASZ1 DUS2 MYO15A DIP2A RPL8 FARP2 ABCA1 GSTM4 HMCES TBC1D31 KAT8 SPINT3 IFT140 LIN7B PTS AQR PPM1K RPS17 A2ML1 STX17 SH3GLB1 RSPH4A RAP1B MRC2 TIMCC MAP3K4 DLC1 PDIA3 TXNDC11 RPS14 ASCC1 RSBN1L CDIP1 DDX17 PIP4P2 RPL7A SORT1 PCSK2 NCK2 GSR BCKDK XRCC5 GATM RBBP5 KHSRP SMDT1 KIF1A SPTBN1 TRMU VBP1 CLASRP MAP3K7 SRP68 TLE3 BEST2 LUC7L3 MAP3K11 ZMYND8 TECR KDM1A NLGN4X DPP6 SUCLA2 AGO3 BIRC6 AGBL2 HMCN1 MT-ND5 ABCB4 NDUFV1 TRPM3 RPL32 DNM3 YIF1B VWA5A MORC2 ASPSCR1 TMPRSS9 SUPT5H CISD2 NCOR1 FAM135A CLUH ARFGAP2 DRC1 SPON1 FHIP1A UBE2D4 ALKBH3 PSMD3 DDX4 PHF7 DHRS12 ACER3 RILPL1 BUD31 CLTC XPA AP3B2 ABCB8 SLMAP YTHDF2 SUPT16H CHML SPECC1L MYLK TDRD9 NPR1 RPS10 PDS5B NSD1 IPO5 TXN NTN1 NSF GNAS WDR83OS CPLX1 RBM4 GATC EEF1B2 RAB11FIP4 ALDH2 PKD2 SFT2D1 BANF1 C1GALT1 LZIC DPP9 DDX42 PRDX5 FZD4 DESI2 EIF3M KDM2B MAN2A1 PIK3R1 TMED2 QDPR QPRT ARPC5L LHPP ZRSR2 RPL11 SLC30A6 UQCC5 PRKDC FLOT1 HSPA4L LBR TMEM129 H2AC1 PDCD4 DNAJA3 RBPMS ATP11B USP14 NKX2-4 PLPP6 LEO1 MT-CO2 RIGI UBB PPP2CA RSRC2 REEP6 SLC4A1 JADE1 DRC4 CRIPT PDP2 CXorf58 HTR1A OGT CHRNA4 ATP10A NAV2 SFRP5 FAU WDR86 CTNNBL1 RPLP2 TSPAN17 MIEN1 CUX1 CAMK4 RAB11FIP3 WDR5 NIPSNAP1 GRK6 PSMC2 RPS20 ITGA5 APEH MOV10L1 TRABD YBX2 SLC30A2 ANKMY2 CATIP PRPS1 CSTF2 GNPAT KDM5D MEIS2 GCC2 DAXX BRD3 NEMF NDUFB9 SFSWAP ZGPAT EIF3H UBA6 SLC38A7 CPPED1 UQCRQ RIPOR2 KIF5B TSPAN11 LTK MBLAC1 VPS29 RPL37A TSFM CNBP CDK14 CCDC146 ARCN1 DCAF8 POLA1 SUPT6H DCP1A KARS1 SEC61B VDAC1 PLCE1 TIGD7 SBF2 RNF2 OXCT1 CCT5 MYL6B NNT FSCN1 NARS1 LRP4 COASY DDX5 AFDN COPS6 VCP SELENOO EPB41 VPS51 U2SURP SND1 ZDHHC2 UFM1 MAP3K3 BRD7 PSMD1 RAB8A RXRA HELZ2 AGAP3 CHDH CDC5L ZNRD2 FTSJ3 TRPC6 TEP1 ETFB PRKCA PCCB PCDH9 ODAD4 RPL19 TMEM14C TPRG1 XBP1 ELMO2 ISCU PSMB7 DDX21 TP63 EMC9 TEX261 IQUB PTPRN2 ZNFX1 FBXL4 GFRA1 AK7 RUVBL1 EWSR1 GLIPR1 PRSS12 DOC2B OMA1 RSPH14 RPL5 ANK3 ACSL3 CNNM2 KCNIP2 UBE2G2 DRC7 CNOT4 MYEF2 CCDC93 GTF2IRD2B ROBO3 EEF1A1 CSE1L TPD52L2 MAP3K2 UQCC1 SMAD3 ELOB DPP3 CEP89 CYCS KIF3A HK2 CLIC1 HPCAL1 UBR5 CLTA COPS2 ADARB2 PHKB NEK1 RNASEH1 ABCB10 IKBKE COQ2 MRPS6 PTPN9 VPS13C CYB5A KIF2A DLD CC2D1A UBE2V1 LCMT2 PRKCSH PPP2R2A EIF2AK3 SLC2A3 CHMP4A ANKRD17 RALA WWOX NAA20 TPGS1 FXR2 C1QTNF3 TUFM FGFR1 VDAC2 CHMP3 EEF2K CLSTN2 YPEL5 PGD DUSP14 PHACTR4 COX19 ALG11 NVL CD82 GLUL POLH ROR1 POLRMT AP1S2 FMR1 CAB39L UBE2N FKBP1B DTNA COA6 HNRNPD PDCD11 CLCA4 LIMS1 CBR1 KCNH7 CYC1 RPS6KB2 EEFSEC SETMAR AQP4 RPS19 ZNF878 TBC1D13 PTK7 VPS28 IFT172 ESD EPS15L1 MMP19 ANKRD44 BCL2L1 NUCLEOLIN DOCK9 CPSF3 ABCC1 ZFYVE26 IGFBP7 GCC1 PGRMC2 SPCS1 YBX3 PTPN4 DNAJC21 LDLRAP1 CD9 GNB4 WDR7 HMGB1 CDK11B CPOX DNAJC7 DNAJC8 TSPAN3 CSTF3 VAPA ANAPC4 NUB1 NEK8 WSB1 SNRPD3 HERC2 STK4 ASNSD1 DUSP11 LRBA ECE2 ATP5F1A SEPTIN7 USP2 RPL35A KIAA0513 RBM39 DNAH1 LONP1 SLC17A5 ZNF207 DDX46 UFL1 UBL5 ERGIC3 DYNLL1 PLPP1 ATP1A3 ILK TLN2 RCC1 IMPA2 CORO1B DHX38 CTNNAL1 RANBP10 ADAM10 OSBP2 RPLP1 METAP2 DVL2 TTBK1 ARHGAP24 INO80 TRAF2 ZBED5 HNRNPA2B1 CTTN RPUSD2 RRM1 UBTD2 NCAM1 POLR2A ABCF3 CSNK2B FAF1 LMX1A CFL1 GRIK2 IPO7 EP300 BRCA2 EIF3I GPHN KIF27 BCAT1 TOGARAM1 SNAP25 HSPE1-MOB4 FEZ1 HAGH ALDH7A1 CDK2AP2 OGFR GID4 SNX32 STRIP1 FABP7 TNFAIP8 PFDN2 USP6NL SSR3 KDM3A TUBA1C NALCN SARAF CCDC63 FABP3 LRRC45 RPIA NME1 SCO1 CACNA1C COPB1 FERMT2 LASP1 NCSTN SMG6 CLEC18B MBD3 KIF17 CPS1 PSMB4 FLOT2 RAB7A XRN1 TIGD1 NDUFB5 STT3A EGR1 PNPLA7 RPL21 IGHMBP2 TDRKH ALPG PPP2R1A NOP56 BTRC PAK1 TBC1D30 TMPRSS2 PC CHN2 CBLL1 MPP7 GABRG3 ATP1A1 HEXB ANO8 SARNP CNN1 ARHGAP8 EIF3G UBE2D2 SMARCA1 TRIP11 CCDC170 CDK12 RBX1 MAPK3 ATG3 KMT2C ADSL TRA2B PSMD4 RAB24 ZDHHC4 RAD54L2 RPL26 MMADHC SART1 CACYBP STOM RPS12 CBX1 KDM6A MVP RUNDC1 CUZD1 MED23 CXXC1 MSN RNF113A HECTD1 COPB2 MTRFR CEP290 COLGALT1 SNX27 RPL36A NEDD8 PACRG SH3KBP1 TRAM1 GFPT2 CCDC40 CHMP1B SDR16C5 HYPK MTHFD1 PCK1 ITSN1 CFAP52 EXD2 SMARCD1 SF3B1 ELAPOR2 YWHAZ HSPA5 DCC PLK1 CCDC180 POR NR6A1 ADAMTSL3 CTSD NACA CACTIN TF ARPP19 FTH1 STK3 MADD PGLYRP2 DENND5B GPR158 HNRNPL PAM GLRA2 ZFAND5 GALT CD63 EIF4A3 CCDC191 NUBP2 RPL23 ME1 WASHC4 SUCLG2 TRAF3 AK2 CPE DRC11 CHRNB4 CAD SLC30A9 PRDX3 BTBD10 GRN RAB39B RBM17 PAK3 XYLB ADAM23 NUDCD3 SYT14 SEPHS1 RPL13 SPCS3 CCNG2 PKD1L2 CCNL1 RALGAPA1

Column: elife-107718-supp4.xlsx-detection_of_mechanical_stimulu-Unnamed_3
Genes (13): PKD2 TMC1 PKDREJ PKD1L3 PIEZO1 PKD1L1 PKD2L1 TMC2 PKD1L2 PKD2L2 PIEZO2 LHFPL5 TCAP

Column: elife-107718-supp4.xlsx-response_to_mechanical_stimulus-Unnamed_3
Genes (14): TMC1 TCAP PKD2L2 PIEZO1 PKD1L1 PKD2L1 PKD1L2 PKD2 LHFPL5 PKDREJ USP53 PIEZO2 PKD1L3 TMC2
